Paper: PMC8615731
Gene lists read by software from the paper's tables and supplementary files (Rummagene). Names were converted to human gene symbols, whatever the organism studied; row order is not kept.

Column: biomedicines-09-01631.nxml--Target
Caption: of recent clinical trials, using unconjugated antibodies in AML treatment, can be found in **Table 1**  Ongoing and recently completed clinical trials of unconjugated antibodies in AML or high-risk MDS. MEC, mitoxantrone, etoposide, and cytarabine. DLI, donor lymphocyte infusion. AZA, azacitidine. Ven, venetoclax. MRD, minimal residual diseaseCD47IIIAZACD38I/IIChemotherapyFLT3 (CD135)CD134CD123CD70LILRB4
Genes (6): CD47, CD38, IL3RA, TNFRSF4, LILRB4, CD70
